Paper: PMC12343566
Source: Rummagene, which extracts columns of genes from supplementary tables. Genes are given as human symbols even where the study used another organism, and not in the table's order.

Column: Table1.xlsx-Table_S7_different_expression-Table_S7_Different_expression_of_glaucoma-related_genes_in_normal_and_RCC_tissues_in_the_GSE53757_database; Table1.xlsx-Table_S8_different_expression-Table_S8_Different_expression_of_glaucoma-related_genes_in_RCC_tissues_in_the_E-MTAB-1980_database
Genes (8): FOXC1 COL1A2 TEK LRP2 OPTN COL1A1 MYOC TBK1
